Gene lists read by software from the paper's tables and supplementary files (Rummagene). Names were converted to human gene symbols, whatever the organism studied; row order is not kept.

Genes (6): AIG1, FAM81A, L3MBTL4, PCSK1, RERE, SEMA5A
Column: Table_3.XLSX-Sheet1-Supplemental_Table_3_SNPs_mapped_genes_using_FUMA_SNP2GENE_tool

Genes (22): ASB3, COG7, COL14A1, DCTN5, DLGAP3, EARS2, FCHO1, GDAP2, GGA2, GNG7, GPR75, GPR75-ASB3, MRGPRE, MRGPRG, NDUFAB1, PALB2, PLK1, PSME4, SMIM12, SPAG17, UBFD1, WDR3
Column: Table_3.XLSX-Sheet1-Unnamed_1

Genes (10): CTLA4, EIF2S3B, GCSAML, ICOS, MLF1, PTPRK, RSRC1, SGCZ, SHOX2, TPCN2
Column: Table_3.XLSX-Sheet1-Unnamed_2

Paper: PMC11176457
